Source: Rummagene, which extracts columns of genes from supplementary tables. Genes are given as human symbols even where the study used another organism, and not in the table's order.

Genes (41): AKT1 BAK1 BAX BCL2 CASP3 CASP8 CASP9 CCND2 CD33 CD44 CDH1 DDR1 FAS GAPDH GSK3A GSK3B IFI27 IL6 MAPK1 MAPK3 MAPK8 MMP2 MMP9 MTOR NFKB1 NOTCH1 PIK3CA SNAI1 SRSF1 STAT3 STAT6 TGFB1 THY1 TNF TP53 VIM WNT11 WNT5A WNT5B ZEB1 ZEB2
Column: Table1.XLSX-引物序列-Target_Name
Caption: Click here for additional data file

Paper: PMC9745155
